Paper: PMC9133587 (part 3 of 3)
Source: Rummagene, which extracts columns of genes from supplementary tables. Genes are given as human symbols even where the study used another organism, and not in the table's order.

Column: mmc3.xlsx-Sheet1-Unnamed_7
Caption: down- or up-regulated in fetal and adult enteroids treated with DBZ (control versus DBZ; **Table S2**)  Table S2. Differential gene expression
Genes (1470): GSDMB PLCD3 PPP1R11 RALGDS GALNT12 MRAP2 SEC11C SNW1 STAT6 VAMP3 MRPS35 TMT1B EIF3M TRIM29 GRN ATP2B4 EPCAM MTIF2 DCAF11 RPS20 FAM177B MAFF CDS1 RPS10-NUDT3 MTMR11 CLRN3 SLC1A5 CALM1 MYORG OPA1 ARRB1 ACP1 IQGAP2 CEBPG ORMDL3 NMT2 HSD17B11 PNPLA8 CEACAM6 PRR15 RIOK3 SYT13 MT-ND1 MT-ND5 DAGLB AADAC RPL30 DST JAK1 RANBP9 DDT RPS26 MRFAP1 SP100 PLAC8 TSPAN13 HCLS1 ACY1 GNS TKFC TRAK1 CIB2 VPS33B BLCAP FAM234A EIF4E3 SDC4 TMEM134 BTG1 COX14 TMEM176A GNAQ AKR1B10 AGRN CYP2S1 CD99 CCDC25 LDLR HSPG2 LY6E AGPAT3 G0S2 FRS2 MATN2 MT-ND6 SH3BGRL2 CLDN12 UGDH CCNH STC2 GCC2 TFPI PCBP1 RALB SCP2 DEPTOR APPL2 KLF13 CLDN23 IFRD2 CD24 LRRC19 RGS16 MAZ CA9 ENPP3 TFF1 CDHR2 UBA52 ATP5PD STAG2 TMEM167A ATP5F1D NHERF4 LY75-CD302 CNPPD1 PPM1A TRIOBP SLC38A2 CPD BDKRB2 TTC39A FAHD1 NPC1L1 HPGD FHL2 SNRNP35 SMPD3 SAP18 SELENOS UNC5B ME1 ERMP1 NQO1 RPS14 MAT2B MRPL1 MET RRAS2 ZNF419 ETFA HMGCS1 PLS1 DOK4 CCK EEF2 CSDE1 LGALS3BP STARD10 DNASE2 UNC93B1 CA12 MYRFL SP110 HLA-A RPLP2 TMEM45B IZUMO4 ARF5 SIGIRR ODAD2 DYNC1I2 PHGR1 CYP4F2 AHR GABARAP C12orf75 UBR5 ACTG1 OAS1 SLC35A3 C1orf21 ARL6IP5 EIF1AD GPD2 CXADR ARAP2 DNAL4 TMC5 SLC1A1 TRAK2 KCTD1 EIF2S2 MAP1LC3B2 LOXL4 NR2F6 AHSA1 TMEM50A DAZAP2 TRAM1 FAM177A1 TOX3 RPL39L LHFPL2 FASN RHOA VPS4B SPCS1 DDX60L SLC22A3 HACL2 ATP10B MGLL ITGB4 PFKL BCAP31 THOC7 MINDY1 LMBRD1 YME1L1 PRKCI TMPRSS4 MT-CYB TAOK3 MARCKS COX6B1 CYP3A4 FDFT1 JDP2 H3-3A WDR45 PDIA3 MYADM UFL1 ARPC4 CAPN8 LIMA1 INSIG1 CASK NOL7 RAB10 TP53I11 GSKIP GHITM LY75 RFFL PLEK2 ACBD5 CNIH1 GALNT5 MCL1 TMEM164 MYZAP ATP13A1 TFF2 BAIAP3 VPS35 KRT19 GLOD4 PEPD TOR1AIP2 KIF13B B4GALT4 RMC1 NHERF1 BROX CYP2B6 LRRC1 MAPK9 BICDL2 ATP5IF1 AHNAK RAB30 KRCC1 SLC38A1 VDAC1 TM6SF2 BSG FOXQ1 SPINT2 CDC40 SLC7A11 RPS6 GPX2 ANP32B MYL12A FGD4 EFCAB14 PTPRF PCK2 LRRC66 SNX3 METTL4 SEC61G RNASE4 TMEM54 ST14 IGF2R ABHD3 SH3TC1 PPP3CA CMC4 SLC25A43 RECQL4 PRELID1 IDI1 ANO1 SLC35B3 PRRG1 UBE2F TMCO1 ZNF217 ZNF552 ZNF567 RSL24D1 ACTR10 MICU2 LRRC28 EIF1 CANT1 ALCAM MMUT ITM2B CMAS GRIA1 SLC7A1 CD81 IGBP1 VILL CDC42BPB SLC7A8 NPM1 SERINC3 YPEL3 VIL1 TSPAN8 ATP6V0B SMIM24 GSTO1 HLA-DPB1 TWF2 SORD PRKAA1 TPM1 COL17A1 C1orf115 RPL23 CDC50B ACVR2A LMO4 FANK1 RESF1 PRSS2 OCLN DSP HECA C19orf33 JUND TMEM181 COX7B ALDH3A2 TPT1 TAX1BP3 ALDOA CDH17 KCNK1 NPIPA2 CUTA TAGLN2 GLB1L2 VDAC2 TP53INP2 SPINK1 CLNS1A SCNN1A FARP2 SLC44A1 ASB7 PRDX1 ANP32A CCDC68 PDZK1IP1 NAT2 ECHS1 DHRS9 ATXN7L3B ELP2 PSAP PPDPF UFM1 ETFB EIF3C MAPK13 COXFA4L3 HAPSTR1 LIPA ITM2C TRIB3 PAFAH2 UGT1A1 SPNS2 DDOST RPS4X EMC3 FGFBP1 PTRH2 ARHGAP42 CHST5 ADH5 RALBP1 GET1 ERO1A GCOM1 CDC50A PNMA1 SPCS3 CD63 ELF3 TRIM23 PRSS8 LRRC31 MRFAP1L1 DDIT4 AMIGO2 WLS UGGT1 CHMP4C PSMD1 TMED7 EPS8L2 SLC44A4 PTEN NR3C1 CLTB PNRC2 GALK2 YIPF4 SULT1A3 ZFAND1 PGAP4 BRK1 PPP1R14D SERINC2 ZNF696 PCSK5 ABCC3 ASL PPP1CA SQOR EFL1 SLC4A4 DHRS11 HECTD1 REEP6 ERCC1 EIF4EBP2 FCER1G KLF4 TMBIM1 EGLN1 PKNOX2 SELENOH RAD17 RPS2 AGR2 RHBDL2 FMO5 DRAM2 MGAT4B CMBL MAPK3 NDUFS5 GPA33 GBP2 OXCT1 CCNG2 ATP1B1 CSTB ALDH1A1 C6orf132 RPL17 TVP23B TMEM140 MKNK2 CLIC3 ATF4 ATE1 RAB7A GALNT4 MT-ND4 RAPGEF5 ARFGEF2 RNF111 LGMN FABP1 PLA2G15 UBE2D3 AGPAT2 MYO7B HLA-B TST CTH PSEN1 SMIM14 S100A10 SLC16A1 MPC1 WBP2 KDELR2 ERN2 HEPH ATP2C2 TSPAN6 UBE2E3 CLIC4 HNF4A GNA13 TSN AFTPH CHMP5 PLEKHA7 STK24 RPS12 SPG11 MGST3 PLP2 DDX39A CASP7 NDUFAB1 STS SETD3 ITGA2 IFNGR1 LGR4 ABHD2 CACFD1 GUCD1 ERBIN CLDN1 CAMK2D RPS21 TLCD2 CEACAM7 SNX8 CCNG1 SLC6A20 GPBP1L1 TMEM59 OCIAD1 DAPK1 ARL6IP1 TFF3 PLLP EGFR RBM3 NR5A2 STK39 SCD LGALS3 PITPNM3 CISD2 CD9 MYL6 TMEM185A RPLP0 TNFRSF21 SFN FRRS1 CTSE RPL35 LMO7 TRABD RPL7A NDUFS4 CD164 SEL1L3 ACOX1 SERPINB6 ADGRG7 SEC63 UBE2G1 MAP3K13 RPL26 YWHAH S100A11 SMIM19 SDR16C5 MXD1 PRDX6 RAPH1 OSBPL1A CCL20 TMEM94 NHSL3 EPS8L3 EIF3E GPAA1 FUT3 TGFA WSB2 SLPI RPL31 DCLK1 FAM120A ANTXR2 UGT2A3 ABHD17C ACE ACSL5 UBL3 TACC2 ERP29 SPINT1 AOC1 P4HB ETHE1 RNASEH2C CCDC183 RNF7 METRNL AHCYL2 PLD1 RPL3 MYDGF LIPH BIRC2 HSD17B2 RNF103 ADGRF1 ZSCAN31 ARL4A TRAPPC6B RAB3B SYPL1 FER1L6 NUDT12 SEC61A1 CRYBG1 GRB14 SERPINB1 TPM3 NCOA5 P2RY2 RTN4 NKRF ACKR4 ANXA10 HSPA13 MUC5B ABTB1 PLD3 HMGCR SURF4 GDI2 ZNF511-PRAP1 UQCRQ IFI35 BAIAP2L2 ITPKA PIK3C2B CYP3A5 MAGT1 MRPL54 NOSTRIN HINT1 MLPH SLC16A4 SEMA4G ESRP1 ARRDC2 HDX BCAS1 MYO1E RAB25 KIAA1671 IARS2 EXOC3L4 RALGPS2 PBDC1 GAN MUC5AC ATP5PO CCNDBP1 ABLIM1 DUOX2 IGSF9 SLC29A3 CEP20 MT-ATP6 STAU1 CASP6 PCMTD2 CPNE7 POLD4 VSTM5 MDK FZD5 CHID1 WWP1 MT-CO2 ALDH3A1 GLYCTK RPS24 PSPH TSG101 AGR3 OS9 ELOVL7 CRYL1 PBLD SIGMAR1 CCDC32 ROCK1 SBDS C6orf120 ABCD3 CYB5A MSMO1 RETREG1 RPL34 S100P KRT20 RHOF WASHC4 RPS6KA3 MT-CO3 MARVELD3 DBI RPS27A LIN7C LOC102724594 RNF141 ABCB1 PERP AQR AKR1C3 PLXNB2 SLC25A36 SPINK5 AFG3L2 PRLR MYL12B MGST2 MUC3A VNN1 SUB1 RSPH1 TTC7B MOGAT2 EBP PPL SMPDL3A MSLN COX6A1 KLK8 LRP1 TOB1 HNF4G SELENOF CWC15 PYROXD1 ZNHIT1 SGSM3 SGPP1 SLC5A1 ANXA11 F11R ZDHHC20 YWHAG PANK3 AHCYL1 FOLH1 BCL2L15 CAP1 NT5C3A FAM3B F2RL1 NBR1 SLC39A4 PITX1 LEPROT NBL1 KAT14 SPTLC1 STYK1 ADH4 TSPYL1 ZMYND8 MTHFD2L SELENOW TRIM31 SLC40A1 MOSPD2 SLC9A6 TSPO ARL14 CENPW TMEM150B SLC50A1 LYST CYB5R3 CYP4F12 PSMC2 SLC25A24 UBC SLC16A5 MRPL51 SULT1A4 IFI6 MRPS30 RPS25 IGSF3 ATP8B1 MED10 XK IDNK CAV2 DSG2 DAP FAAH2 ALDOC CLIC1 RPL8 EXOSC5 PRDX2 FAM171A1 MPZL3 CAT LSS KCNE3 KYAT3 ERP44 GULP1 LAMTOR3 RPS7 ARPC5 MUC1 PPP1R15B B2M H1-0 LYZ CRK EIF4B RPL13A SEPHS2 STT3B FTH1 PLA2G4F CASP3 TPI1 ONECUT2 CA2 PLCB3 SLCO2B1 SYTL2 SSR3 CEP43 VAMP8 NAPRT SUSD6 PNPLA2 SLC25A1 PRKAR2A PRPF18 GGT1 TM9SF2 PSENEN ADI1 SLC9A2 ITGB6 TMEM97 FANCG TALDO1 ADIPOR2 SLC39A14 EZR TC2N FDPS BNIP2 SPRED2 AMFR ALDH2 GJB1 ZNF148 TIMP2 IGFBP6 SLX1A HK2 ISG20 TPRG1L GPAT3 AMY1A LAMTOR1 CCPG1 MUCL3 CCDC47 SFXN3 IFT88 PROM2 LONP2 EIF2S3 CEACAM1 GLO1 PNCK TUBB6 TMEM70 TRNP1 GNG12 REEP4 PTPRH RTN3 NBDY NUDT4 RPL15 ZFAND6 FAM50A COTL1 COPE XDH SELENBP1 PSAT1 LAMP1 CAV1 UTRN PBXIP1 GBP3 NFKBIZ ARHGAP12 HLA-E SRP9 MMP28 GOLM1 SDHAF2 DEPDC1B CITED2 AZIN1 TMED2 UBE2J1 FADS2 FKBP1A YES1 ACTN4 ATP2A2 CYP2C18 CBX7 PRSS12 PLBD1 MUC20 MEF2C TXNIP SPEN ATP6V1C1 ENSA SPAG16 CKMT1A CHURC1 MMP1 ADAM10 EPS8 UBE2M TJAP1 HLA-G RAPGEFL1 GFPT1 TMEM176B MAN1A2 MUC13 CAMSAP3 RPL32 CD82 SLC39A11 ETFDH ELOVL6 FOXL1 CDHR5 SNX7 GPRC5A ZBTB7A MTTP TRIM8 TNFRSF11A TMEM33 HEBP2 DDX3X DDX23 CMPK1 ARPC1A ST6GALNAC1 SUN2 ADGRE5 TMSB4X GSTK1 B3GNT3 PEX2 BLVRB MUC17 AREG FAU IHH PPIB OAF GCNT3 SC5D FBXL3 ATP5F1C PIGBOS1 GPX3 RDH10 UST PET100 PGPEP1 DPP4 GLB1 NCOA4 ACER2 ITPK1 MAST3 CHN2 INIP RPS18 ARV1 DDR1 CEACAM5 CAPN2 PTP4A2 CTSS S100A6 CYP20A1 TNFSF15 CHPT1 PCYOX1 SUMO1 TMEM14A CAB39 ATG9B CYP2C19 COMT TADA3 CELA3B COX6C EMC8 LPAR5 TMEM256 ATP5F1E KAT2A KLF5 RPS13 TMEM259 CYP51A1 PGRMC2 CES2 BMP2 ABHD16A LRRFIP1 TMEM230 DUOXA2 SLC27A2 TM4SF4 TMEM63B FUCA2 SGMS2 DYNLT1 TMEM154 HSP90B1 RPL6 ADGRG6 GOLGB1 PHF20L1 C1D IFI16 EIF4A2 ATP2B1 ACSS2 DNAJC13 SPATS2L ATP6V1D ADIRF DNAJB9 CD55 TOM1L1 CHMP1B SLC31A1 STX7 RPL22 TMEM87B REG4 RABAC1 UBA6 CLDN18 ACSL1 RPL38 RPL39 FAM3D LAPTM4B MYH9 MIA2 CTNNBIP1 RGS10 RB1CC1 CERK IGFBP1 RPS23 ARLN CDKL2 TOM1L2 SLC41A2 YPEL5 PNKD PRKCD PKIB NCF1 GUSB GDF15 MYO1A MPST MYD88 KRT18 AP1M2 ADM CDH1 POLR2H MTHFD2 FN1 BTNL8 EFNB1 TWSG1 NR1I2 AK1 SOWAHC SARAF CDKN2B SORL1 LRP10 CORO7 ZBTB7B EIF4G2 ITFG1 PIM1 RNF114 PDCD4 KBTBD11 REEP5 UQCRB UHMK1 NPNT RAC1 C1GALT1C1 PI3 VCL CYSTM1 HLA-C IDH1 ARF6 ANKRD36C H3-3B ARHGAP21 TOMM5 GCLC KLK11 CLDN7 MT-CO1 KCTD3 HIGD1A CLBA1 RPL36 FXYD3 DBNL GSTA1 RDH11 APOL6 PRXL2A DCXR XYLT1 SLC35D1 GPI HGD EI24 NME7 TMBIM6 PTTG1IP PLCG2 SERINC1 HLA-F UBE2B TNFRSF14 ACADVL RASA4 COX4I1 SLC25A46 TGOLN2 CD68 NIP7 ARFIP1 SYF2 XBP1 TCN1 OTOP3 EEIG1 CST3 FOSL2 S100A13 SUCLG2 PTBP1 TMEM144 DHCR7 AKR7A3 SCEL GSN ATP2A3 TXN VSIG2 NDUFA1 ANXA5 GABPB1 FLNB PEX7 CNOT6 GMFB CHST4 DPY19L4 TM4SF1 MINPP1 EREG ZNF302 TMEM248 ZC3H11A TCEA1 ERG28 ANXA13 RPL41 ADAM9 TSPAN17 CAPN5 PRELID3B CGN ALDH3B1 MAOA SKAP2 RAB11A SEZ6L2 ELOVL1 HSD17B12 ATP6V0A1 CANX DMXL1 ZNF581 LAPTM4A CLSTN1 RHOU EFR3A DHRS3 YWHAZ TSPAN1 CIAO2A ASAP3 RAB27B CDCP1 DKK1 NCK2 PGRMC1 SMAD2 ZNF433 MT-ND2 CORO2A RETREG3 HNRNPH2 FUCA1 CIB1 CHMP2B UBB ALDH18A1 CA13 GPD1L FTL MLLT3 NEU1 DTX4 RPL10 DSC2 AKT2 SRP14 CHP1 CA1 ABHD12 ZNHIT2 ASPH LACTB2 CREG1 RPS16 ASAH1 CLCN3 PLA2R1 DSTN TSC22D3 TIMP1 EPB41L4B SNX18 CNBP ASS1 SRD5A3 IBTK GPR108 SERF2 TMEM106B CASP4 IFT20 MAL2 TNFSF10 B4GALT1 ZNRF2 TP53INP1 KLK10 TPMT ACE2 WASL CTNNA1 ISCA1 TANK VEGFA POLR2A CYP4F3 NDUFB5 BNIP3L EFHD2 TMED4 PCK1 CD151 API5 TLR3 UGT1A10 COX5B NACA CARMIL1 ATG12 SMIM7 VSIG1 B4GALT5 TMEM9B DENND1C MALL B3GALT5 SLC6A8 TXNDC17 LSAMP ALG3 SH2B3 CTSD ATP11B DDAH1 SH3BGRL3 ASNS KDELR1 MPZL2 RFLNA H2AC6 SLC44A2 LCLAT1 HSPA5 SLC35D2 POF1B NUDT2 SLC30A6 PIGR MGST1 UFSP2 SAMD9 GALNT3 QSOX1 HACD2 CALML4 COX5A INTS15 HMG20B EIF5 KHNYN DNAJC21 DDAH2 SAV1 P4HA1 TOMM6 TM9SF3 GSTM3 NCLN ZNHIT3 RAB1A KIZ RPS29 HHLA2 CNIH4 SPTBN1 MCU FAT1 TARS1 CXCL5 CRACD KLF3 DNAJC3 IL1RN ATOSA ELF1 DMXL2 ITGB1 LZIC SGCB SDCBP2 VWA5A BRI3 CTDSP1 CRACR2B LGALS4 COPG1 RPL36A-HNRNPH2 EHBP1L1 COX16 AKAP1 NIBAN2 NCSTN GPR160 PDLIM5 MMP15 CREB3L1 AP1AR PSMB5 RPS17 FGFR3 MARCKSL1 SDC1 MRPS11 ZFP36L2 PTP4A1 SNX9 SRXN1 ZDHHC5 RALA RSPH3 ACAP3 SFTA2 GCNT1 RETSAT SH3RF1 PARP4 SHOC2 VPS37A LMTK2 S100A14 GABARAPL2 SSBP1 KTN1 PRR13 KIAA1191 LGALS9 OST4 ALAS1 PRSS3 SQLE ANKFN1 PGK1 SMIM22 FNDC4 CFL1 ZNF185 PLPP1 RBCK1 LSR CYP2C9 TRIB2 BAG1 DDRGK1 TSPAN3 GYPB SLC67A1 TMEM170A PDGFC ERBB2 RPL36AL CDC42EP5 VMA12 ARRDC4 RBM47 ERBB3
